Paper: PMC6441365
Source: Rummagene, which extracts columns of genes from supplementary tables. Genes are given as human symbols even where the study used another organism, and not in the table's order.

Column: NIHMS1518564-supplement-1.docx-0-AMD_Locus
Caption: Minnesota Grading System (MGS)6, with criteria similar to the Age-related Eye Disease Study (AREDS)7 (**Supplementary Fig. 1**)
Genes (10): ACAD10 APOE B3GLCT CETP CFH CFI CNN2 COL8A1 RAD51B SLC16A8

Column: NIHMS1518564-supplement-1.docx-0-Target_gene_s
Caption: Minnesota Grading System (MGS)6, with criteria similar to the Age-related Eye Disease Study (AREDS)7 (**Supplementary Fig. 1**)
Genes (13): ARL16 CFH DXO HERPUD1 HLA-DQB1 KCNT2 NIT2 NLRC5 PIGH PLA2G12A TMEM259 ZBTB41 ZFYVE26

Column: NIHMS1518564-supplement-5.xlsx-TWAS_assoc_and_perm_results-Unnamed_24; NIHMS1518564-supplement-5.xlsx-TWAS_assoc_and_perm_results-Unnamed_26
Caption: (FDR ≤ 0.05), which passed a gene expression model fit filter (R2 > 0.01) (**Supplementary Data 4**)
Genes (22): ABCA1 ACAD10 APOE ARHGAP21 B3GLCT C3 C9 CETP CFH CFI CIMIP1 CNN2 COL4A3 COL8A1 LIPC MMP9 RAD51B SLC16A8 TGFBR1 TNFRSF10A TRPM3 VEGFA

Column: NIHMS1518564-supplement-5.xlsx-Conditional_results-Supplementary_Data_Set_4_Results_of_chromosome-wide_conditional_tests
Caption: (FDR ≤ 0.05), which passed a gene expression model fit filter (R2 > 0.01) (**Supplementary Data 4**)
Genes (53): ABHD16A ADAM23 ADAMTS6 AGPAT1 B3GLCT BAG6 BLOC1S1 CCDC81 CCDC89 CFI CYP21A2 DXO FLACC1 FLOT1 HERPUD1 HIC1 HLA-DQB1 HLA-DQB2 HMGA1 HSDL2 HTRA1 ID1 KCNT2 KIAA1958 MEPCE MTMR10 PARP12 PBX2 PILRA PILRB PLA2G12A PLEKHA1 PLTP POLDIP2 PPIL3 RLBP1 RNF5 SCAMP2 SH2B3 SH3BGR SIDT2 SKIC2 SNUPN SUSD1 TAGLN TMEM185B TMEM229B TOMM70 TSC22D4 VMA12 WHR1 ZBTB38 ZCWPW1

Column: NIHMS1518564-supplement-5.xlsx-GTEx_results-Supplementary_Data_Set_4_Summary_statistics_for_the_results_of_TWAS_analysis_performed_using_precomputed_weights_for_GTEx_tissues
Caption: (FDR ≤ 0.05), which passed a gene expression model fit filter (R2 > 0.01) (**Supplementary Data 4**)
Genes (56): ABHD16A ACADSB ADAM23 AGPAT1 B3GLCT BAG6 C1orf21 CASP6 CCDC81 CCDC89 CCHCR1 CYP21A2 DAAM2 DXO EHMT2 EZH2 FBXO24 FKBPL FLACC1 FLOT1 HERPUD1 HLA-DQB1 HNRNPUL1 HSDL2 HYCC2 KIAA1958 LDB2 MEPCE PARP12 PILRA PILRB PLA2G12A PLEKHA1 PLTP POLDIP2 PPIL3 RNF5 RYK SCAMP2 SH3BGR SIDT2 SKIC2 SNUPN SNX30 SUSD1 TACC2 TAGLN TMEM185B TMEM229B TOMM70 TSC22D4 VMA12 WDR59 WHR1 ZBTB38 ZCWPW1

Column: NIHMS1518564-supplement-5.xlsx-GTEx_results-Unnamed_1
Caption: (FDR ≤ 0.05), which passed a gene expression model fit filter (R2 > 0.01) (**Supplementary Data 4**)
Genes (57): ABHD16A ACADSB ADAM23 AGPAT1 B3GLCT BAG6 C1orf21 CASP6 CCDC81 CCDC89 CCHCR1 CYP21A2 DAAM2 DXO EHMT2 EZH2 FBXO24 FKBPL FLACC1 FLOT1 HERPUD1 HLA-DQB1 HNRNPUL1 HSDL2 HYCC2 ID1 KIAA1958 LDB2 MEPCE PARP12 PILRA PILRB PLA2G12A PLEKHA1 PLTP POLDIP2 PPIL3 RNF5 RYK SCAMP2 SH3BGR SIDT2 SKIC2 SNUPN SNX30 SUSD1 TACC2 TAGLN TMEM185B TMEM229B TOMM70 TSC22D4 VMA12 WDR59 WHR1 ZBTB38 ZCWPW1

Column: NIHMS1518564-supplement-3.xlsx-NovelTranscripts-Unnamed_11
Caption: further analyses. The reference transcriptome profile was generated from MGS1 control retinas (Fig. 1a; **Supplementary Data 2**)
Genes (1898): AAK1 AAR2 ABCA4 ABCC2 ABCG4 ABHD11 ABHD15 ABTB2 ACADL ACAT2 ACBD3 ACO2 ACOT4 ACRBP ACTA2 ACTN1 ADAM12 ADAM17 ADAMTS18 ADAMTS20 ADAMTS3 ADAMTS7 ADCY1 ADCY9 ADD3 ADGRF5 ADGRL2 ADGRL4 ADISSP ADNP2 ADORA2B ADPGK ADPRS ADRM1 AFG3L2 AGA AGAP9 AGO4 AGT AHR AJAP1 AK3 AKAP1 AKAP11 AKAP17A AKIP1 AKR7A3 ALDOC ALG11 ALG12 ALG14 ALG2 ALKBH4 ALOX12B ALPK2 ALPK3 AMDHD1 AMER1 AMER2 AMIGO1 AMIGO2 AMZ1 ANGPTL1 ANKDD1A ANKK1 ANKMY2 ANKRA2 ANKRD2 ANKRD29 ANKRD33 ANKRD34A ANKRD34B ANKRD49 ANKS1A ANKS6 ANO5 ANTXR1 AOC2 AOC3 AP4B1 AP5B1 AP5S1 APBA1 APBA3 APEX2 API5 APRT ARHGAP18 ARHGAP35 ARHGEF37 ARID5A ARIH1 ARL3 ARL4D ARL5B ARL5C ARL9 ARMC2 ARMC3 ARMC9 ARMCX1 ARMCX2 ARRDC4 ASB7 ASCC2 ASCC3 ASF1A ASIC2 ASPDH ASTL ASXL2 ATAD3B ATF5 ATP11A ATP2B3 ATP6V1B2 ATP6V1G1 ATRN AVPI1 B3GAT2 B3GNT7 B4GALT5 B4GAT1 BAG3 BAMBI BASP1 BBS10 BBS12 BCAR1 BCAS2 BCAS4 BCL10 BCL2 BCL2L13 BCL7C BCL9 BCL9L BDH1 BDP1 BEGAIN BEND5 BEX1 BHLHE40 BICD2 BIVM-ERCC5 BLZF1 BMP2K BMP3 BMPR2 BNC2 BNIP2 BOD1 BOD1L1 BOK BRD1 BRF2 BRI3BP BRINP2 BSDC1 BSN BSPRY BTBD3 BTN2A1 C11orf24 C12orf60 C14orf39 C16orf46 C17orf58 C19orf25 C1GALT1C1 C1QL2 C1QL4 C1QTNF4 C1orf74 C2CD2 C2CD2L C2orf92 C3orf70 C4orf50 C5AR1 C8orf76 C9orf40 CA2 CA9 CACFD1 CACNB2 CACNG2 CADM2 CAMK4 CAMLG CAMTA1 CAPN10 CARD11 CASKIN1 CASTOR2 CASZ1 CAVIN2 CBLC CBR1 CCDC106 CCDC134 CCDC136 CCDC158 CCDC170 CCDC172 CCDC40 CCDC74A CCDC82 CCDC85A CCDC92B CCER2 CCHCR1 CCK CCL28 CCM2L CCN1 CCNP CCNQ CCSER1 CD207 CD2AP CD47 CD5 CD53 CDADC1 CDC14A CDC37L1 CDC42BPG CDC42EP2 CDC42EP3 CDC42EP4 CDC5L CDCA8 CDCP1 CDH10 CDH11 CDH22 CDH7 CDK5R1 CDKL2 CDKN2AIP CEACAM16 CEBPG CEBPZ CENPQ CEP19 CEP44 CEP68 CERKL CERS3 CFAP210 CFAP46 CFAP53 CGGBP1 CGNL1 CGREF1 CHCHD10 CHDH CHI3L1 CHIC1 CHPF CHPF2 CHRAC1 CHRM5 CHRNA6 CHRNB3 CHRNB4 CHRNE CHST1 CHST2 CHST3 CHST9 CHSY1 CILP CITED2 CKMT1A CLDN1 CLEC2D CLEC7A CLN8 CLSTN2 CLTRN CMTR2 CNGB1 CNGB3 CNN2 CNOT12 CNRIP1 CNTLN COG7 COL19A1 COL23A1 COL4A1 COL4A2 COL4A4 COL4A5 COL5A3 COL7A1 COL8A2 COMMD5 COMMD8 COQ8A COTL1 CPLX4 CPNE7 CPO CPSF6 CRB1 CRKL CRTC2 CRY1 CRYBG3 CSGALNACT2 CSPG4 CSRNP1 CSTB CSTF3 CTCF CTF1 CTNNA1 CTNNB1 CTSO CTTNBP2NL CTU1 CUBN CUX2 CXADR CXCL2 CXXC1 CXXC4 CXXC5 CYB561D1 CYBB CYC1 CYP17A1 CYP1B1 CYP26B1 CYP2U1 CYP2W1 CYP4X1 CYP7B1 DACT2 DACT3 DAO DBT DCAF1 DCAF15 DCHS1 DDO DDX43 DDX46 DDX5 DEF6 DET1 DFFA DFFB DGCR6 DGCR6L DHDH DHRS3 DHRS4L2 DHX34 DHX9 DIPK1C DIRAS2 DIRAS3 DISC1 DISP1 DLL1 DNAAF2 DNAAF5 DNAH14 DNAH5 DNAJB13 DNAJB4 DNAJC13 DNAJC22 DNAJC28 DNER DNM1 DNMBP DOP1B DOT1L DPH5 DRC4 DRD1 DRD4 DSE DSP DTD2 DTX2 DTX3L DUSP1 DUSP10 DUSP18 DUSP3 DUSP5 DUSP7 DUXB DYNLL2 DYRK1A DYRK2 DYRK4 EBAG9 EBF3 EBPL ECHS1 EDEM2 EEF1A2 EFHC2 EFNB2 EFNB3 EGR1 EHD3 EHHADH EID2B EIF3K EIF4A3 EIF4EBP2 ELAVL1 ELFN1 ELFN2 ELOF1 ELOVL2 ELOVL4 ELSPBP1 EMSY ENDOD1 ENOX1 ENPP4 EPB41L2 EPC2 EPHA7 EPHA8 EPN2 EPO EPPK1 ERBB4 ERC2 ERCC6 ERG28 ERI2 ERICH1 ERICH2 ERO1B ERP44 ERRFI1 ESF1 ETAA1 ETV3 ETV6 EXD3 EXO5 EXOC2 F2RL1 FAAH2 FAAP100 FABP12 FABP7 FADD FAF2 FAM110B FAM114A1 FAM124A FAM133A FAM163A FAM167B FAM171A1 FAM171A2 FAM171B FAM174A FAM174B FAM177B FAM185A FAM221A FAM228B FAM47E FAM89A FAM8A1 FANCE FBL FBP1 FBXL12 FBXL14 FBXL18 FBXO17 FBXO30 FBXO34 FBXO46 FBXO48 FBXO6 FBXW12 FBXW9 FCGBP FCGRT FEM1B FEM1C FEZ1 FEZF1 FEZF2 FGD4 FGF10 FGF9 FGFBP3 FH FHIP2A FHIP2B FIBCD1 FIGN FILIP1L FITM2 FIZ1 FKRP FLNC FLRT1 FLRT2 FLRT3 FMOD FN3K FN3KRP FOSB FOXI3 FOXO1 FRA10AC1 FREM2 FRK FRMD3 FRMPD2 FRMPD4 FRRS1L FRZB FSD1L FSIP2 FUT3 FUT6 FZD3 FZD5 FZR1 G6PC2 GABPA GABRA3 GABRB1 GABRB2 GABRG1 GADD45GIP1 GAGE12F GALNTL6 GAP43 GBP2 GBP4 GCNA GCNT1 GCNT4 GDAP1L1 GDF10 GDF11 GDPD5 GEM GEMIN2 GEMIN4 GEMIN5 GFOD2 GFPT2 GGA3 GHITM GID8 GIGYF1 GIPC3 GJA1 GJD2 GLB1L3 GLE1 GLIPR1L2 GLP2R GLRA1 GMDS GMEB2 GNA15 GNAI3 GNAQ GNAZ GNPTAB GOLGA6A GOLGA6B GOLGA8M GOLM2 GPC4 GPC6 GPKOW GPLD1 GPR12 GPR149 GPR153 GPR157 GPR160 GPR173 GPR176 GPR180 GPR26 GPR37 GPR37L1 GPR85 GPRIN1 GPRIN3 GRAMD1C GRID2 GRIN2D GRIN3A GRK4 GRK7 GRM1 GRM5 GSTK1 GSTT2B GTF2H5 GTF3C3 GTPBP6 GTPBP8 GYG2 H2AC6 H2AJ H2BC18 H2BC5 H3C6 HADHA HAPSTR1 HAVCR2 HBEGF HCN1 HCN2 HCN3 HCN4 HDHD5 HEATR6 HELB HEPACAM HES1 HES4 HES7 HEY1 HEYL HIBCH HIKESHI HINT3 HIVEP3 HKDC1 HLA-DPB1 HLF HMX1 HNRNPF HOPX HPCAL4 HPGD HPR HPS4 HRH3 HS3ST1 HS3ST3A1 HS3ST3B1 HSD17B14 HSD17B7 HSD3B7 HSF2 HSPA14 HSPA1A HSPA5 HTR4 HTR5A HYAL1 HYCC1 HYLS1 ICE1 ICE2 ID2 ID3 ID4 IFIH1 IFIT5 IFITM2 IFT20 IGBP1 IGF1R IGFBP5 IGFL4 IKZF2 IL17B IMMP2L IMPG2 INA INF2 ING1 ING2 INHBC INO80C INO80D INPP5E INSYN2A INSYN2B IP6K1 IPMK IPO7 IQANK1 IQCF1 IQCN IQSEC1 IQSEC3 IRAK2 IRX3 IRX6 IST1 ITGA2B ITGA6 ITGA8 ITGB1BP2 ITM2B ITPRIPL1 JADE2 JAGN1 JAK1 JCAD JDP2 JMY JRK JUND KANK4 KANSL1 KANSL1L KAZN KBTBD11 KBTBD12 KCNA2 KCNA4 KCNB2 KCNC1 KCNC2 KCNC3 KCND1 KCNE4 KCNG4 KCNH5 KCNJ11 KCNJ2 KCNJ5 KCNJ6 KCNJ9 KCNK9 KCNMB4 KCNV2 KCTD13 KCTD6 KCTD8 KDF1 KDR KEAP1 KHDC1 KIAA1217 KIAA1586 KIAA1958 KIF25 KIFBP KIFC1 KLC2 KLF10 KLF15 KLF3 KLF4 KLF9 KLHDC8B KLHL11 KLHL15 KLHL17 KLHL2 KLHL21 KLHL22 KLHL27 KLHL32 KLHL33 KLHL35 KLHL42 KLK14 KNDC1 KRCC1 KRT10 LAGE3 LAMC1 LARP4B LASP1 LATS2 LCN12 LCOR LCORL LDLRAD3 LEKR1 LEMD1 LEMD3 LETM2 LGALSL LHFPL3 LHFPL4 LHFPL6 LHX9 LIAT1 LIF LIN7A LIN7C LINGO1 LINGO2 LINS1 LIX1 LMO1 LNX2 LOXL2 LOXL4 LRFN2 LRFN5 LRIF1 LRP1B LRRC1 LRRC17 LRRC2 LRRC38 LRRC3B LRRC4 LRRC40 LRRC4C LRRC56 LRRC58 LRRC61 LRRC66 LRRC69 LRRC7 LRRN2 LRRTM4 LSM11 LTO1 LTV1 LZTS2 MAB21L3 MAF MAK16 MAMDC2 MAN1A1 MANEA MANEAL MANSC4 MAP1A MAP1S MAP3K1 MAP3K10 MAP3K11 MAP3K5 MAP4K1 MAP6 MAPK13 MAPK1IP1L MAPK4 MAPRE1 MARCKSL1 MATN1 MBIP MBOAT1 MC1R MCAT MCEE MCHR1 MCRIP1 MCRIP2 MCUB MDM2 ME1 MEA1 MED13 MED13L MED18 MELTF MEN1 METTL24 METTL25B MEX3A MFAP3 MFRP MGAT1 MGAT3 MGAT4A MGMT MICAL2 MICU3 MIEF1 MIEF2 MIMS2 MINAR1 MIPEP MIS18A MISO1 MLEC MLH1 MMGT1 MMP15 MMP16 MMUT MNMIP1 MNS1 MOB1A MOB3A MOB3B MOGAT1 MOGS MON1A MORN4 MPHOSPH8 MPL MPLKIP MPO MRFAP1L1 MRGBP MRM1 MRM2 MRPL14 MRPL17 MRPL36 MRPL52 MRPL57 MRPS10 MRPS2 MRPS26 MS4A7 MSH3 MSH4 MSL2 MSRA MSTN MTBP MTCL1 MTERF2 MTMR11 MTMR12 MTMR8 MTPN MTRF1 MUC5B MUL1 MYBPHL MYCN MYH3 MYLIP MYLK4 MYO18A MYT1L N4BP2L2 N4BP3 NAA16 NALCN NBEAL2 NBPF19 NCALD NCK2 NDE1 NDNF NDST3 NDUFB11 NDUFS5 NDUFS8 NDUFV3 NECTIN1 NEFH NEGR1 NES NETO2 NEURL1 NEURL2 NEUROD4 NEXMIF NFIL3 NGLY1 NHLRC2 NIPSNAP3A NKAIN2 NKPD1 NLGN1 NLGN2 NMI NMNAT3 NMUR1 NOC3L NOM1 NOP58 NOTCH1 NOXA1 NPAS3 NPAS4 NPFFR1 NPIPB15 NPIPB6 NPR1 NPTXR NQO1 NR1D1 NR2F1 NR3C1 NR4A3 NRG3 NRL NRTN NRXN2 NRXN3 NSUN6 NT5C1A NT5C1B-RDH14 NTM NTN1 NTNG1 NTNG2 NUAK1 NUDT16 NUDT19 NUDT7 NUMBL NUP62 NUS1 NWD2 NXPH2 NXPH4 NXT1 NYNRIN NYX OBI1 OCEL1 OGFOD3 ONECUT1 ONECUT3 OPN1SW OR2L13 ORAI2 OSBPL11 OSGIN2 OSMR OSTC OSTF1 OTUD3 OVCH1 OVGP1 OXTR P2RY2 PA2G4 PACSIN3 PAG1 PAK1IP1 PAK6 PALD1 PALM2AKAP2 PAQR3 PAQR7 PARD6B PATL1 PCARE PCDH7 PCDH8 PCDH9 PCDHB14 PCMTD2 PCNA PCSK1N PDCL PDE4A PDE6C PDGFA PDP1 PDPK1 PDZD11 PDZD2 PDZD8 PDZRN4 PEF1 PEX11A PEX11G PEX13 PEX14 PEX16 PEX2 PEX7 PFAS PFDN2 PGAM2 PGAP4 PGBD1 PGBD2 PGRMC1 PHEX PHF20 PHLDA3 PHLPP2 PID1 PIGC PIGG PIGZ PIK3C2A PIK3CA PINX1 PIP4K2A PIP4P1 PIWIL1 PJA1 PKD1L1 PKHD1L1 PLA2G12B PLAC8 PLAG1 PLAGL2 PLAU PLBD1 PLCH1 PLEKHA2 PLEKHD1 PLEKHF2 PLEKHG1 PLEKHG2 PLEKHM1 PLIN3 PLK1 PLPP7 PLPPR4 PLXNA1 PLXNA3 PML PMVK PNMA3 PNMA5 PNMA6A PNPLA4 POFUT3 POFUT4 POGK POGLUT1 POLDIP2 POLH POLR1D POLR3K POMGNT2 POU2AF1 PPCDC PPIC PPIL4 PPM1D PPM1E PPP1R15A PPP1R26 PPP1R35 PPP1R3C PPP1R9B PPP4R2 PPP4R3B PPTC7 PRCD PRDM11 PRDX6 PRELID2 PRELP PREP PRIMPOL PRKAR2A PRKCG PRNP PRPF19 PRPF4 PRPF6 PRPH2 PRR35 PRSS35 PRSS50 PRSS51 PRTG PSD2 PSMD5 PTCD3 PTCHD1 PTCHD4 PTGFR PTGR3 PTPN2 PTX3 PURA PURG PUS3 PWWP2B PXDNL QPCTL QRSL1 RAB11FIP2 RAB12 RAB17 RAB27B RAB33B RAB39A RAB39B RAB3B RAB40B RAB41 RAB5IF RAB9B RABIF RAI2 RANBP2 RANGAP1 RAP1GAP2 RAP2A RASD1 RASIP1 RASL10A RASL10B RASSF9 RAX RBIS RBM14 RBM41 RBM43 RBM4B RBP5 RBSN RC3H2 RCOR2 RCVRN RD3 RDH12 RDH8 REL RELL1 REPIN1 REST RFT1 RFX1 RFXAP RGCC RGS1 RGS16 RGS19 RGS20 RGS22 RGS7 RHO RHOBTB1 RHOBTB3 RIC8A RILPL2 RIMKLA RIPK2 RIPPLY2 RLF RNASEL RND2 RNF122 RNF146 RNF166 RNF169 RNF183 RNF20 RNF41 ROPN1L RP1 RP2 RPE65 RPIA RPL36A-HNRNPH2 RPL36AL RPS6KL1 RRH RRM2B RRP15 RRP9 RSAD2 RSBN1L RSPH9 RTL8C RTN4RL1 RTP5 RWDD2A S100A16 S1PR1 SACK1H SALL2 SAMD13 SAMD15 SAMD4B SAMD9L SAMHD1 SAP30 SAXO6 SAYSD1 SCAND3 SCCPDH SCD SCN2B SCRT1 SCUBE1 SCUBE3 SDC4 SDE2 SEC14L6 SEC22B SELENOO SEMA3G SEMA6D SERP1 SERPINB6 SERPINB9 SERPINC1 SERPINE1 SERTAD2 SESN2 SETBP1 SETD1A SETD9 SETMAR SETX SF3A1 SF3A2 SGCE SGO2 SGPP1 SGPP2 SH2B2 SH3PXD2B SH3TC2 SHANK3 SHC3 SHISA9 SHISAL1 SIK2 SIKE1 SIRT4 SIVA1 SIX3 SIX4 SIX6 SKOR2 SLC10A3 SLC10A4 SLC16A12 SLC16A14 SLC17A5 SLC17A6 SLC19A1 SLC19A2 SLC1A1 SLC1A2 SLC1A3 SLC20A1 SLC25A20 SLC25A28 SLC25A33 SLC25A37 SLC25A38 SLC25A44 SLC26A2 SLC27A1 SLC27A4 SLC2A13 SLC2A5 SLC2A8 SLC30A4 SLC33A1 SLC33A2 SLC38A10 SLC39A3 SLC40A1 SLC46A1 SLC5A8 SLC60A2 SLC66A2 SLC71A1 SLC7A14 SLC7A6 SLC9A9 SLC9C2 SLFNL1 SLIT3 SLITRK3 SLITRK5 SLX4 SMARCA5 SMC3 SMCR8 SMDT1 SMG8 SMIM24 SMO SMPD2 SMU1 SMURF1 SNIP1 SNN SNPH SNRNP200 SNRPC SNTA1 SNTG1 SNTG2 SNX21 SNX30 SNX33 SNX9 SOCS4 SOCS6 SOSTDC1 SOX8 SOX9 SPAG8 SPATA24 SPDYE18 SPIN2B SPIN3 SPRED1 SPRY1 SPRY2 SPRY3 SPRY4 SPRYD4 SPTSSA SRF SRGN SRP9 SRSF2 ST8SIA3 ST8SIA6 STAM STEAP3 STK17A STK17B STK35 STK38 STMN2 STOM STOX1 STPG2 STS STX2 STX4 STYK1 SUFU SULT1B1 SURF2 SUSD5 SUSD6 SV2C SWT1 SYAP1 SYDE2 SYF2 SYNDIG1 SYNGAP1 SYNPO SYNPO2 SYT11 TACR3 TADA2B TAF3 TAF5L TAF9B TAFA2 TAP1 TATDN3 TBC1D22B TBC1D25 TBC1D8 TBC1D9 TBCD TBP TCAIM TCAP TCEAL2 TCEAL3 TCEAL5 TCEAL6 TCEAL9 TCEANC TCF7L1 TCP11L2 TCP11X1 TDP1 TDRD7 TECTA TENM1 TENM4 TESMIN TET1 TFAP2C TFAP2E TFAP4 TFB2M TGIF1 TGM2 THAP1 THNSL1 THOC3 TICAM1 TIE1 TIGD2 TIGD4 TIGD6 TIMM21 TIMM22 TIMM23 TIMM29 TIMMDC1 TIPRL TLCD2 TLR1 TLR4 TM2D2 TM9SF2 TM9SF4 TMED7-TICAM2 TMED8 TMEM102 TMEM108 TMEM126B TMEM129 TMEM132C TMEM168 TMEM17 TMEM170B TMEM177 TMEM178B TMEM179B TMEM181 TMEM184B TMEM185A TMEM198 TMEM200A TMEM200C TMEM214 TMEM215 TMEM216 TMEM244 TMEM37 TMEM38A TMEM43 TMEM47 TMEM61 TMEM65 TMEM69 TNFRSF13C TNIP1 TNKS TNKS2 TNNC2 TOB2 TOMM34 TOMM70 TOP1 TOP2A TOPORS TP53I13 TPD52L2 TPGS1 TPM3 TPMT TPPP TPRN TPRX2 TRABD2B TRAF2 TRAF6 TRAK2 TRAPPC9 TRDN TRIB1 TRIM21 TRIM22 TRIM32 TRIM41 TRIM45 TRIM5 TRIM56 TRIM58 TRIM61 TRMT44 TRMT9B TRPM3 TSC22D2 TSEN15 TSPAN2 TSPAN33 TSR1 TSR3 TTBK1 TTC12 TTC32 TTC34 TTC9 TTC9B TTLL11 TUBB4A TYW2 UBAP1L UBB UBC UBE2R2 UBE2S UBR3 UBTD1 UBXN10 UCP3 UFL1 UMPS UNC5A UPF3B UQCR10 UQCRFS1 URB1 URB2 USH1C USH2A USP44 USP51 UTP25 VANGL2 VARS1 VAX2 VCF2 VCPIP1 VCPKMT VEZT VIPR2 VKORC1L1 VPS18 VPS29 VPS37D VSIG2 VSX2 VWF WARS2 WASF2 WASL WBP1L WDR3 WDR33 WDR5 WDR53 WDR89 WFDC10B WFDC3 WIZ WNT10A WNT4 WNT5B WNT8B WRN WSCD2 WTAP WTIP WWC3 XDH XKR6 XKR7 XKR8 XKRX XPO6 XRN2 XTBD1 XYLT1 YARS2 YEATS2 YTHDF1 YWHAG ZBED3 ZBED4 ZBED5 ZBED8 ZBTB1 ZBTB18 ZBTB2 ZBTB21 ZBTB24 ZBTB26 ZBTB3 ZBTB34 ZBTB35 ZBTB37 ZBTB38 ZBTB39 ZBTB4 ZBTB42 ZBTB45 ZBTB48 ZBTB5 ZC3H12D ZC3H3 ZC3H4 ZC3H7B ZDHHC21 ZDHHC22 ZFAND1 ZFP14 ZFP2 ZFP36L1 ZFP62 ZFP82 ZFP90 ZFPM1 ZFR2 ZFTA ZHX1-C8orf76 ZIC3 ZIM2 ZKSCAN3 ZKSCAN4 ZMAT5 ZMYND11 ZNF12 ZNF121 ZNF124 ZNF132 ZNF134 ZNF135 ZNF138 ZNF14 ZNF140 ZNF141 ZNF157 ZNF16 ZNF165 ZNF169 ZNF180 ZNF181 ZNF189 ZNF195 ZNF202 ZNF208 ZNF213 ZNF214 ZNF217 ZNF22 ZNF229 ZNF234 ZNF248 ZNF251 ZNF253 ZNF254 ZNF256 ZNF26 ZNF260 ZNF264 ZNF274 ZNF275 ZNF280B ZNF283 ZNF285 ZNF292 ZNF302 ZNF304 ZNF317 ZNF318 ZNF32 ZNF329 ZNF333 ZNF337 ZNF33A ZNF34 ZNF345 ZNF366 ZNF367 ZNF37A ZNF385C ZNF397 ZNF415 ZNF416 ZNF418 ZNF419 ZNF429 ZNF430 ZNF431 ZNF438 ZNF442 ZNF449 ZNF461 ZNF467 ZNF468 ZNF471 ZNF480 ZNF483 ZNF487 ZNF491 ZNF492 ZNF493 ZNF506 ZNF516 ZNF517 ZNF518B ZNF519 ZNF525 ZNF526 ZNF528 ZNF529 ZNF530 ZNF534 ZNF536 ZNF543 ZNF544 ZNF554 ZNF555 ZNF560 ZNF562 ZNF563 ZNF566 ZNF570 ZNF572 ZNF573 ZNF575 ZNF579 ZNF581 ZNF585A ZNF594 ZNF595 ZNF599 ZNF600 ZNF614 ZNF615 ZNF616 ZNF620 ZNF621 ZNF622 ZNF623 ZNF624 ZNF626 ZNF629 ZNF630 ZNF646 ZNF652 ZNF654 ZNF655 ZNF66 ZNF660 ZNF667 ZNF672 ZNF674 ZNF675 ZNF676 ZNF678 ZNF680 ZNF681 ZNF684 ZNF69 ZNF691 ZNF70 ZNF708 ZNF71 ZNF710 ZNF717 ZNF721 ZNF727 ZNF728 ZNF736 ZNF74 ZNF746 ZNF765 ZNF77 ZNF770 ZNF771 ZNF772 ZNF774 ZNF776 ZNF777 ZNF780B ZNF783 ZNF784 ZNF789 ZNF791 ZNF792 ZNF804B ZNF823 ZNF830 ZNF84 ZNF844 ZNF846 ZNF853 ZNF862 ZNF865 ZNF875 ZNF880 ZNF891 ZNF91 ZNF93 ZNF99 ZNRF2 ZNRF3 ZRSR2 ZSCAN1 ZSCAN12 ZSCAN16 ZSCAN20 ZSCAN22 ZSCAN23 ZSCAN25 ZSCAN9 ZSWIM3 ZSWIM5 ZSWIM6 ZYG11B

Column: NIHMS1518564-supplement-7.xlsx-Literature_genes-Unnamed_2
Caption: implicated in AMD operate through closely connected networks in the retina (Supplementary Fig. 8b,c; **Supplementary Data 6**)
Genes (25): AKT1 B3GLCT BCO1 BCR C5 CD40LG CREB1 CXCL10 CXCL8 FCGR1A FLT1 GC GUCA1A IKBKB IL17A KDR MAPK3 MAPK8 MT-CO2 SCO2 SERPINF1 TDRP TGFB1 TNFRSF1B UBA7

Column: NIHMS1518564-supplement-4.xlsx-Strunz_et_al_comparision-Unnamed_2; NIHMS1518564-supplement-4.xlsx-Strunz_et_al_comparision-Unnamed_4
Caption: (FDR) ≤ 0.05; these included 8,529 known protein-coding and 1,358 non-coding genes (Fig. 1c; **Supplementary Data 3**)
Genes (27): ABCA7 ACTG1 ADAM10 ALDH1A2 ANAPC11 ARL16 B3GLCT BCAR1 BLOC1S1 CFH CFI CNN2 MEPCE PILRA PILRB PLA2G12A PLEKHA1 POLDIP2 SLC13A2 TMEM259 TPGS1 TRIM4 TSC22D4 TSPAN10 VMA12 WDR18 ZCWPW1

Column: NIHMS1518564-supplement-4.xlsx-AMD_lead-Unnamed_2; NIHMS1518564-supplement-4.xlsx-AMD_lead-Unnamed_3
Caption: (FDR) ≤ 0.05; these included 8,529 known protein-coding and 1,358 non-coding genes (Fig. 1c; **Supplementary Data 3**)
Genes (7): B3GLCT BLOC1S1 PILRB PLA2G12A POLDIP2 SH2B3 VMA12

Column: NIHMS1518564-supplement-4.xlsx-AMD_lead_SNP-Supplementary_Data_Set_3_Comparison_of_all_AMD_lead_SNPs_with_eQTLs_across_retina_n_406_and_different_tissues_in_GTEx
Caption: (FDR) ≤ 0.05; these included 8,529 known protein-coding and 1,358 non-coding genes (Fig. 1c; **Supplementary Data 3**)
Genes (18): ABCA1 ACAD10 APOE ARHGAP21 B3GLCT C3 CETP CFH CFI CNN2 COL8A1 LIPC RAD51B SLC16A8 TGFBR1 TNFRSF10A TRPM3 VEGFA

Column: NIHMS1518564-supplement-4.xlsx-AMD_lead_SNP-Unnamed_2
Caption: (FDR) ≤ 0.05; these included 8,529 known protein-coding and 1,358 non-coding genes (Fig. 1c; **Supplementary Data 3**)
Genes (726): AARS2 ABCA1 ABCA7 ABCC10 ABHD16A ABHD17A ACAD10 ACADSB ACHE ACTG1 ACTL6B ACTN1 ADAM10 ADAMTS9 ADAMTSL5 ADAT1 ADGRG1 AGER AGFG2 AGPAT1 AIF1 ALDH1A1 ALDH1A2 ALDH2 ALDOC ALG2 ALKBH7 ALOX5AP ALYREF AMFR ANAPC11 ANKRD52 ANKRD54 ANKS6 ANXA1 AP1S1 AP4M1 APC2 APOBEC3C APOBEC3F APOBEC3G APOC1 APOE APOM ARG2 ARHGAP21 ARHGAP45 ARHGDIA ARHGEF18 ARID3A ARL16 ARL2BP ASPSCR1 ATE1 ATF6B ATP5F1B ATP5F1D ATP5MF ATP6V1D ATP6V1G2 ATP8B3 ATXN2 ATXN7 ATXN7L1 AZGP1 B3GLCT BAG6 BAIAP2 BAIAP2L2 BAZ2A BBS2 BCAM BCAR1 BCL3 BIN3 BLOC1S1 BLOC1S3 BLTP2 BRAP BRD2 BRIX1 BSG BUB3 BUD31 C10orf88 C19orf25 C1QTNF6 C2 C22orf23 C2CD4C C3 C4A C4B C6orf47 C8orf58 C9orf40 CAMSAP3 CAPS CARD10 CASP6 CBARP CBX6 CBY1 CCAR2 CCDC137 CCDC57 CCDC61 CCHCR1 CD63 CDC34 CDC42EP1 CDC5L CDHR3 CDK2 CEACAM19 CEMIP2 CEP131 CFB CFDP1 CFH CFI CHMP6 CHMP7 CHST5 CHST6 CIAPIN1 CIRBP CLASRP CLDN15 CLEC18B CLIC1 CLPP CLPTM1 CMSS1 CNN2 CNPY2 CNPY3 CNPY4 COL25A1 COL8A1 COPS6 COQ10A COQ9 CORO2A CPNE2 CPSF4 CRB1 CRIP3 CS CSNK1D CSNK1E CSNK1G2 CSNK2B CUL7 CUL9 CUX2 CUZD1 CX3CL1 CYBC1 CYP21A2 CYTH4 DAZAP1 DCAF5 DCBLD2 DCXR DDAH2 DDX17 DDX39B DEPDC5 DGKA DHRS13 DLK2 DMC1 DMPK DMWD DNAJC14 DNAJC21 DNAL4 DNPH1 DOK4 DRC5 DUS1L DUS3L DXO EGF EGFL8 EGR3 EHMT2 EIF2S1 EIF3L ELFN2 ELOVL6 EML2 ENKUR ENTPD4 EPHB4 EPO ERAL1 ERBB3 ERCC1 ERCC2 ERH ERP29 ERP44 ESYT1 ETNPPL EXD2 FAAP100 FAM174C FAM222B FAM227A FAM24B FAM81A FASN FBXO24 FBXO46 FBXO7 FGFR2 FILIP1L FIS1 FKBPL FKTN FLOT2 FOSB FOXK2 FRY FSCN2 FSD1L FSTL3 FUT3 FUT6 GABARAPL2 GABBR2 GAL3ST4 GALNT12 GALNT16 GAMT GAR1 GCAT GCGR GDF11 GEMIN7 GGA1 GIGYF1 GIPR GLG1 GLS2 GNAO1 GNB2 GNMT GPANK1 GPC2 GPR108 GPR158 GPR4 GPS1 GPSM3 GPX4 GTF2F1 GTPBP1 GTPBP2 H1-0 HCN2 HECTD4 HERPUD1 HEXD HGS HLA-B HLA-C HLA-DMA HLA-DMB HLA-DOA HLA-DOB HLA-DPA1 HLA-DPB1 HLA-DQA1 HLA-DQA2 HLA-DQB1 HLA-DQB2 HLA-DRA HLA-DRB1 HLA-DRB5 HMGB1 HSD11B1L HSP90AB1 HSPA1A HSPA1B HSPA1L HSPH1 HTRA1 HVCN1 IFT20 IFT22 IGFL4 IKZF4 IKZF5 INSR INVS IRF2BP1 ITGA7 JOSD1 KARS1 KATNAL1 KATNB1 KCNJ4 KCNT2 KDELR3 KDM4B KHSRP KIFC3 KLC3 KLC4 KLF16 KLF9 KLHDC3 KMT2E KSR1 LAMTOR4 LDHD LGALS1 LGALS9 LHFPL3 LMBRD2 LMTK1 LNP1 LONP1 LOXL2 LRCH4 LRIT3 LRRC45 LRRC73 LSM2 LST1 LY6G5B LY6G5C LYRM9 MAD2L1BP MADCAM1 MAFF MAFG MAMDC2 MAPKAPK5 MARK4 MBD3 MBLAC1 MCM7 MCOLN1 MCRIP1 MCUB MEA1 MED16 MEPCE MEX3D MFNG MICA MICALL1 MICOS13 MIDN MIER2 MINDY2 MLKL MLLT1 MMP19 MOSPD3 MRPL12 MRPL14 MRPL2 MRPS18A MSH5 MT1A MT1E MT1F MT1G MT1H MT1M MT1X MT2A MT3 MYADML2 MYL6 MYL6B MYO18A MYO1E MYPOP MYZAP NAA25 NABP2 NADK2 NARF NDUFA11 NDUFAF8 NDUFS7 NECTIN2 NEK8 NELFE NEU1 NEUROD4 NFKBIE NFKBIL1 NIPSNAP3A NIPSNAP3B NIT2 NKPD1 NKX3-1 NLK NLRC5 NOS2 NOTCH4 NOVA2 NPIPB15 NPLOC4 NPTXR NR4A3 NRTN NSMCE4A NUDT21 NUP93 NYAP1 OGFOD1 OGFOD3 OPA3 ORC5 ORMDL2 OXLD1 P4HB PA2G4 PALM PAN2 PBX2 PCOLCE PCP2 PCSK4 PCYT2 PDAP1 PDE6G PDLIM2 PEBP4 PET100 PEX11G PEX39 PEX6 PHETA1 PHF12 PHYHIP PICK1 PIGH PIGS PILRA PILRB PIPOX PIWIL2 PLA2G12A PLA2G6 PLEKHA1 PLEKHD1 PLEKHH1 PLIN3 PLK5 PLLP PLOD3 PLPP2 PMEL PNPLA6 POLDIP2 POLH POLR1C POLR1G POLR2C POLR2E POLR2F POLR2M POLR3D POLRMT POP7 PPM1N PPP1CC PPP1R13L PPP1R35 PPP1R37 PPP2R5D PPP3CC PPT2 PRICKLE2 PRLR PROCA1 PRR14L PRR22 PRRC2A PRRT1 PRTFDC1 PSMB8 PSMB9 PSMD6 PSMD7 PSME3IP1 PSPN PSTK PTBP1 PTCD1 PTGES3 PTK7 PTPN11 PTPRS PUS7 PVR PYCR1 PYM1 QPCTL R3HCC1 R3HDM4 RAB34 RAB5B RAC3 RAD1 RAD51B RAI14 RANBP3 RANBP3L RBMS2 RDH11 RDH12 RDH5 REEP6 REXO1 RFNG RFPL2 RFWD3 RFX2 RHOBTB2 RINT1 RNF111 RNF126 RNF41 RNF5 RORB RPH3A RPL23A RPL36 RPL41 RPL6 RPL7L1 RPS15 RPS26 RRH RRP36 RSKR RSPH9 RSPRY1 RTCB RTN2 SAFB SAFB2 SAP25 SAPCD1 SARM1 SARNP SAXO5 SBNO2 SCAMP4 SDF2 SEC24B SEC61B SERPINE1 SEZ6 SH2B3 SH2D3A SH3BP1 SHC2 SIRT7 SIX5 SKIC2 SKP2 SLC12A9 SLC16A3 SLC25A10 SLC25A23 SLC25A37 SLC25A41 SLC29A1 SLC35B2 SLC38A10 SLC39A14 SLC39A5 SLC39A9 SLC44A1 SLC46A1 SLTM SMARCC2 SMC2 SMC5 SNRPD2 SORBS3 SPACDR SPAG5 SPEF2 SPRYD4 SRF SRPK2 SRRT ST3GAL6 STAG3 STAT2 STC1 STK11 STX17 STXBP2 SUN2 SUOX SUPT6H SYMPK SYN3 SYPL1 TACC2 TAF6 TAP1 TAP2 TBC1D2 TBC1D23 TCF19 TCF3 TEPSIN TERF2IP TFR2 TGFBR1 THNSL1 THOC7 TIMELESS TIMP3 TINCR TJAP1 TLCD1 TMEM116 TMEM151B TMEM170A TMEM184B TMEM225B TMEM229B TMEM231 TMEM259 TMEM38B TMEM45A TMEM63B TMEM97 TMT1B TNFAIP1 TNFRSF10B TNFRSF10D TNXB TOMM22 TOMM40 TOMM70 TRAF4 TRAFD1 TRAPPC14 TRAPPC6A TRIM4 TRIM56 TRIOBP TRIP10 TRIP6 TRPM3 TRPM6 TSC22D4 TSPAN10 TTBK1 TTC23L TUBB4A UGT3A1 UNC119 UQCR11 USPL1 VARS1 VASP VAV1 VEGFA VMA12 VMAC VTI1B VTN VWA7 WDR18 WDR59 WHR1 XAB2 XPO5 YIPF3 YWHAH ZBED8L ZBTB12 ZBTB41 ZC3H10 ZCWPW1 ZFP1 ZFP36L1 ZFYVE26 ZKSCAN1 ZKSCAN5 ZNF112 ZNF155 ZNF180 ZNF221 ZNF222 ZNF223 ZNF224 ZNF225 ZNF226 ZNF227 ZNF230 ZNF233 ZNF234 ZNF235 ZNF284 ZNF285 ZNF296 ZNF3 ZNF318 ZNF358 ZNF394 ZNF45 ZNF557 ZNF655 ZNF789 ZNHIT1 ZNRF1 ZSCAN21 ZSCAN25

Column: NIHMS1518564-supplement-4.xlsx-AMD_lead_SNP-Unnamed_3
Caption: (FDR) ≤ 0.05; these included 8,529 known protein-coding and 1,358 non-coding genes (Fig. 1c; **Supplementary Data 3**)
Genes (728): AARS2 ABCA1 ABCA7 ABCC10 ABHD16A ABHD17A ACAD10 ACADSB ACHE ACTG1 ACTL6B ACTN1 ADAM10 ADAMTS9 ADAMTSL5 ADAT1 ADGRG1 AGER AGFG2 AGPAT1 AIF1 ALDH1A1 ALDH1A2 ALDH2 ALDOC ALG2 ALKBH7 ALOX5AP ALYREF AMFR ANAPC11 ANKRD52 ANKRD54 ANKS6 ANXA1 AP1S1 AP4M1 APC2 APOBEC3C APOBEC3F APOBEC3G APOC1 APOE APOM ARG2 ARHGAP21 ARHGAP45 ARHGDIA ARHGEF18 ARID3A ARL16 ARL2BP ASPSCR1 ATE1 ATF6B ATP5F1B ATP5F1D ATP5MF ATP6V1D ATP6V1G2 ATP8B3 ATXN2 ATXN7 ATXN7L1 AZGP1 B3GLCT BAG6 BAIAP2 BAIAP2L2 BAZ2A BBS2 BCAM BCAR1 BCL3 BIN3 BLOC1S1 BLOC1S3 BLTP2 BRAP BRD2 BRIX1 BSG BUB3 BUD31 C10orf88 C19orf25 C1QTNF6 C2 C22orf23 C2CD4C C3 C4A C4B C6orf47 C8orf58 C9orf40 CAMSAP3 CAPS CARD10 CASP6 CBARP CBX6 CBY1 CCAR2 CCDC137 CCDC57 CCDC61 CCHCR1 CD63 CDC34 CDC42EP1 CDC5L CDHR3 CDK2 CEACAM19 CEMIP2 CENPX CEP131 CFB CFDP1 CFH CFI CHMP6 CHMP7 CHST5 CHST6 CIAPIN1 CIRBP CLASRP CLDN15 CLEC18B CLIC1 CLPP CLPTM1 CMSS1 CNN2 CNPY2 CNPY3 CNPY4 COL25A1 COL8A1 COPS6 COQ10A COQ9 CORO2A CPNE2 CPSF4 CRB1 CRIP3 CS CSNK1D CSNK1E CSNK1G2 CSNK2B CUL7 CUL9 CUX2 CUZD1 CX3CL1 CYBC1 CYP21A2 CYTH4 DAZAP1 DCAF5 DCBLD2 DCXR DDAH2 DDX17 DDX39B DEPDC5 DGKA DHRS13 DLK2 DMC1 DMPK DMWD DNAJC14 DNAJC21 DNAL4 DNPH1 DOK4 DRC5 DUS1L DUS3L DXO EGF EGFL8 EGR3 EHMT2 EIF2S1 EIF3L ELFN2 ELOVL6 EML2 ENKUR ENTPD4 EPHB4 EPO ERAL1 ERBB3 ERCC1 ERCC2 ERH ERP29 ERP44 ESYT1 ETNPPL EXD2 FAAP100 FAM174C FAM222B FAM227A FAM24B FAM81A FASN FBXO24 FBXO46 FBXO7 FGFR2 FILIP1L FIS1 FKBPL FKTN FLOT2 FOSB FOXK2 FRY FSCN2 FSD1L FSTL3 FUT3 FUT6 GABARAPL2 GABBR2 GAL3ST4 GALNT12 GALNT16 GAMT GAR1 GCAT GCGR GDF11 GEMIN7 GGA1 GIGYF1 GIPR GLG1 GLS2 GNAO1 GNB2 GNMT GPANK1 GPC2 GPR108 GPR158 GPR4 GPS1 GPSM3 GPX4 GTF2F1 GTPBP1 GTPBP2 H1-0 HCN2 HECTD4 HERPUD1 HEXD HGS HLA-B HLA-C HLA-DMA HLA-DMB HLA-DOA HLA-DOB HLA-DPA1 HLA-DPB1 HLA-DQA1 HLA-DQA2 HLA-DQB1 HLA-DQB2 HLA-DRA HLA-DRB1 HLA-DRB5 HMGB1 HSD11B1L HSP90AB1 HSPA1A HSPA1B HSPA1L HSPH1 HTRA1 HVCN1 IFT20 IFT22 IGFL4 IKZF4 IKZF5 INSR INVS IRF2BP1 ITGA7 JOSD1 KARS1 KATNAL1 KATNB1 KCNJ4 KCNT2 KDELR3 KDM4B KHSRP KIFC3 KLC3 KLC4 KLF16 KLF9 KLHDC3 KMT2E KSR1 LAMTOR4 LDHD LGALS1 LGALS9 LHFPL3 LMBRD2 LMTK1 LNP1 LONP1 LOXL2 LRCH4 LRIT3 LRRC45 LRRC73 LSM2 LST1 LY6G5B LY6G5C LYRM9 MAD2L1BP MADCAM1 MAFF MAFG MAMDC2 MAPKAPK5 MARK4 MBD3 MBLAC1 MCM7 MCOLN1 MCRIP1 MCUB MEA1 MED16 MEPCE MEX3D MFNG MICA MICALL1 MICOS13 MIDN MIER2 MINDY2 MLKL MLLT1 MMP19 MOSPD3 MRPL12 MRPL14 MRPL2 MRPS18A MSH5 MT1A MT1E MT1F MT1G MT1H MT1M MT1X MT2A MT3 MYADML2 MYL6 MYL6B MYO18A MYO1E MYPOP MYZAP NAA25 NABP2 NADK2 NARF NDUFA11 NDUFAF8 NDUFS7 NECTIN2 NEK8 NELFE NEU1 NEUROD4 NFKBIE NFKBIL1 NIPSNAP3A NIPSNAP3B NIT2 NKPD1 NKX3-1 NLK NLRC5 NOS2 NOTCH4 NOVA2 NPIPB15 NPLOC4 NPTXR NR4A3 NRTN NSMCE4A NUDT21 NUP93 NYAP1 OGFOD1 OGFOD3 OPA3 ORC5 ORMDL2 OXLD1 P4HB PA2G4 PALM PAN2 PBX2 PCOLCE PCP2 PCSK4 PCYT2 PDAP1 PDE6G PDLIM2 PEBP4 PET100 PEX11G PEX39 PEX6 PHETA1 PHF12 PHYHIP PICK1 PIGH PIGS PILRA PILRB PIPOX PIWIL2 PLA2G12A PLA2G6 PLEKHA1 PLEKHD1 PLEKHH1 PLIN3 PLK5 PLLP PLOD3 PLPP2 PMEL PNPLA6 POLDIP2 POLH POLR1C POLR1G POLR2C POLR2E POLR2F POLR2M POLR3D POLRMT POP7 PPM1N PPP1CC PPP1R13L PPP1R35 PPP1R37 PPP2R5D PPP3CC PPT2 PRICKLE2 PRLR PROCA1 PRR14L PRR22 PRRC2A PRRT1 PRTFDC1 PSMB8 PSMB9 PSMD6 PSMD7 PSME3IP1 PSPN PSTK PTBP1 PTCD1 PTGES3 PTK7 PTPN11 PTPRS PUS7 PVR PWWP3A PYCR1 PYM1 QPCTL R3HCC1 R3HDM4 RAB34 RAB5B RAC3 RAD1 RAD51B RAI14 RANBP3 RANBP3L RBMS2 RDH11 RDH12 RDH5 REEP6 REXO1 RFNG RFPL2 RFWD3 RFX2 RHOBTB2 RINT1 RNF111 RNF126 RNF41 RNF5 RORB RPH3A RPL23A RPL36 RPL41 RPL6 RPL7L1 RPS15 RPS26 RRH RRP36 RSKR RSPH9 RSPRY1 RTCB RTN2 SAFB SAFB2 SAP25 SAPCD1 SARM1 SARNP SAXO5 SBNO2 SCAMP4 SDF2 SEC24B SEC61B SERPINE1 SEZ6 SH2B3 SH2D3A SH3BP1 SHC2 SIRT7 SIX5 SKIC2 SKP2 SLC12A9 SLC16A3 SLC25A10 SLC25A23 SLC25A37 SLC25A41 SLC29A1 SLC35B2 SLC38A10 SLC39A14 SLC39A5 SLC39A9 SLC44A1 SLC46A1 SLTM SMARCC2 SMC2 SMC5 SNRPD2 SORBS3 SPACDR SPAG5 SPEF2 SPRYD4 SRF SRPK2 SRRT ST3GAL6 STAG3 STAT2 STC1 STK11 STX17 STXBP2 SUN2 SUOX SUPT6H SYMPK SYN3 SYPL1 TACC2 TAF6 TAP1 TAP2 TBC1D2 TBC1D23 TCF19 TCF3 TEPSIN TERF2IP TFR2 TGFBR1 THNSL1 THOC7 TIMELESS TIMP3 TINCR TJAP1 TLCD1 TMEM116 TMEM151B TMEM170A TMEM184B TMEM225B TMEM229B TMEM231 TMEM259 TMEM38B TMEM45A TMEM63B TMEM97 TMT1B TNFAIP1 TNFRSF10B TNFRSF10D TNXB TOMM22 TOMM40 TOMM70 TRAF4 TRAFD1 TRAPPC14 TRAPPC6A TRIM4 TRIM56 TRIOBP TRIP10 TRIP6 TRPM3 TRPM6 TSC22D4 TSPAN10 TTBK1 TTC23L TUBB4A UGT3A1 UNC119 UQCR11 USPL1 VARS1 VASP VAV1 VEGFA VMA12 VMAC VTI1B VTN VWA7 WDR18 WDR59 WHR1 XAB2 XPO5 YIPF3 YWHAH ZBED8L ZBTB12 ZBTB41 ZC3H10 ZCWPW1 ZFP1 ZFP36L1 ZFYVE26 ZKSCAN1 ZKSCAN5 ZNF112 ZNF155 ZNF180 ZNF221 ZNF222 ZNF223 ZNF224 ZNF225 ZNF226 ZNF227 ZNF230 ZNF233 ZNF234 ZNF235 ZNF284 ZNF285 ZNF296 ZNF3 ZNF318 ZNF358 ZNF394 ZNF45 ZNF557 ZNF655 ZNF789 ZNHIT1 ZNRF1 ZSCAN21 ZSCAN25
